Paper: PMC7290342
Source: Rummagene, which extracts columns of genes from supplementary tables. Genes are given as human symbols even where the study used another organism, and not in the table's order.

Column: cells-09-01212.nxml--MMP
Caption: with their respective role as biomarkers and involvement in different liver diseases (summarized in **Table 1**)  Matrix metalloproteinases (MMPs) and their role in different hepatic diseases. ALF, acute liver failure; BA, biliary atresia; BBB, blood–brain barrier; BDL, bile duct ligation; CCl4, carbon tetrachloride; CD44, cluster of differentiation 44; FLF, fulminant hepatic failure; HCC, hepatocellular carcinoma; HSCs, hepatic stellate cells; IRI, ischemia reperfusion injury; MMP, matrix metalloproteinase; NASH, non-alcoholic steatohepatitis; PSC, primary sclerosing cholangitis; TNF, tumor necrosis factorMMP-1MMP-2MMP-3MMP-7MMP-8MMP-9MMP-10MMP-11MMP-12MMP-13MMP-14MMP-15MMP-16MMP-19MMP-23MMP-24MMP-25MMP-28
Genes (14): MMP15, MMP12, MMP2, MMP23B, MMP7, MMP8, MMP24, MMP13, MMP3, MMP16, MMP10, MMP9, MMP14, MMP28
